Paper: PMC6457324
Gene lists read by software from the paper's tables and supplementary files (Rummagene). Names were converted to human gene symbols, whatever the organism studied; row order is not kept.

Column: medscimonit-25-2386.nxml--Gene_symbol
Caption: to cisplatin. The top 20 dysregulated mRNAs from our RNA sequencing are listed in **Table 3**  Top 20 dysregulated mRNAs in RNA sequence analysisCBSLSORBS2GAGE12BLOC101927345RBM14-RBM4ANK2FGF22CDRT4PLGLB2MYOCDSTC1MSMBGSG1L2MT4PLA2G4BSERPINB3SPINK4DGCR6MSMPGAST
Genes (19): LOC101927345, MSMP, SPINK4, STC1, SORBS2, GSG1L2, SERPINB3, FGF22, MT4, RBM14-RBM4, CDRT4, GAGE12B, MSMB, PLGLB2, GAST, ANK2, PLA2G4B, DGCR6, MYOCD
